Gene lists read by software from the paper's tables and supplementary files (Rummagene). Names were converted to human gene symbols, whatever the organism studied; row order is not kept.

Genes (930): A2M, ABCB1, ACADL, ACAN, ACE, ACE2, ACKR1, ACP5, ACSF2, ACTA2, ACTG2, ADAM12, ADAM28, ADAM8, ADAMDEC1, ADAMTS12, ADAMTS14, ADAMTS15, ADAMTS16, ADAMTS6, ADAMTS8, ADARB2, ADCYAP1, ADCYAP1R1, ADD2, ADGRB3, ADGRE2, ADGRL3, ADGRL4, ADIPOQ, ADORA2B, ADRA2A, ADRA2C, ADRB1, AKAP19, ALDH1A1, ALDH1L1, ALDH2, ALK, ALPK2, AMER2, AMH, AMHR2, AMPD3, ANGPT2, ANGPTL4, ANGPTL7, ANKFN1, ANKRD20A1, ANKRD45, ANO5, AOC2, APBA2, APCDD1L, APLN, APOA1, APOC1, APOL4, AQP2, AQP5, AQP7, AQP9, ARL4C, ASB2, ASGR1, ASPHD1, ASPN, ASPNAT, ASTN1, ASXL3, ATOH8, ATP1A2, ATP6V0D2, ATRNL1, AZGP1, BAMBI, BCL11B, BDKRB2, BEND6, BEX2, BEX5, BHLHE40, BIN2, BMAL2, BMX, BTG2, C1QTNF3, C1orf94, C22orf31, C4A, C4B, C4BPB, C5orf46, C6, C6orf132, C8orf34, CA12, CA3, CACNA1H, CACNA2D3, CACNA2D4, CADM1, CADM2, CADPS, CAPN6, CARMIL2, CATIP, CBLN1, CBLN4, CBX8, CCBE1, CCDC102B, CCDC148, CCDC42, CCDC68, CCDC81, CCIN, CCKBR, CCL11, CCL19, CCL26, CCL5, CCN4, CCR5, CCR6, CCR7, CD2, CD22, CD247, CD28, CD300E, CD3D, CD3E, CD3G, CD40LG, CD48, CD5, CD52, CD53, CD6, CD7, CD70, CD72, CD79A, CD8A, CD93, CD96, CDCP1, CDH6, CDKL2, CDKN2A, CDKN2B, CEACAM1, CEBPB, CECR2, CEMIP, CEP55, CETP, CFD, CFI, CGREF1, CHAD, CHADL, CHI3L1, CHIT1, CHL1, CHODL, CHRDL1, CHRDL2, CHST1, CHST7, CHST9, CHSY3, CIDEA, CIDEC, CITED4, CKMT2, CLDN10, CLDN14, CLEC3B, CLEC4G, CLEC5A, CLEC7A, CMA1, CMTM5, CNKSR2, CNNM1, CNTFR, CNTN1, CNTNAP2, CNTNAP3C, COBL, COCH, COL10A1, COL11A1, COL17A1, COL1A1, COL1A2, COL28A1, COL3A1, COL4A1, COL4A2, COL4A3, COL4A4, COL4A6, COL5A1, COL5A2, COL6A6, COL7A1, COL8A1, COL9A1, COMP, COXFA4L2, COXFA4L3, CPAMD8, CPNE5, CPZ, CR1, CRABP2, CREB3L1, CRHBP, CRLF1, CRTAC1, CRTAM, CSDC2, CSRNP1, CST6, CTHRC1, CTSG, CTSW, CTTNBP2, CX3CR1, CXCL12, CXCL13, CXCL14, CXCL2, CXCL5, CXCR3, CXXC4, CYGB, CYP4B1, CYP8B1, CYTH4, DDIT4, DDIT4L, DEFB1, DENND1C, DERL3, DGAT2, DIO2, DIPK2B, DIRAS1, DKK2, DLG2, DLL4, DLX3, DLX5, DMC1, DMP1, DNAJC22, DOCK10, DPP4, DPP6, DRP2, DTL, DUSP1, EBF2, ECE2, ECHDC3, EDNRA, EFHD1, EFNB3, ELAPOR2, EMILIN3, ENHO, ENPEP, ENPP1, ENPP2, ENPP5, ENTPD2, EPB41L4B, EPHA7, EPS8L1, ERBB3, ERICH2, ESM1, EVA1A, EVI2A, EVI2B, EXTL1, EYA4, F2RL3, F7, FABP4, FAIM2, FAM107A, FAM131C, FAM169A, FAM184A, FAM241B, FAP, FASLG, FAT1, FBXL22, FBXO2, FCER2, FCGBP, FCGR1A, FCGR3A, FCGR3B, FCMR, FCN1, FCN3, FGF1, FGF12, FGF7, FGFBP2, FGFR4, FHAD1, FHIP1A, FHL2, FIBCD1, FKBP5, FLRT1, FLT4, FMO3, FN1, FNDC1, FNDC10, FNDC7, FOLH1, FOLR1, FOS, FOXS1, FPR1, FRRS1L, FXYD3, FYB1, GABRB2, GADD45G, GALNT3, GAP43, GBP5, GBP7, GCSH, GFRA1, GFRA3, GIPC3, GIPR, GLI3, GNLY, GOLGA7B, GPBAR1, GPD1, GPM6A, GPR12, GPR141, GPR65, GPR68, GPR83, GPR84, GPR85, GPR88, GRB7, GREM1, GRID2, GRIK3, GRIP2, GRM7, GSC, GUCY1A2, GUCY1B1, GZMA, GZMB, GZMH, GZMK, H2BC18, H4C16, HAMP, HAND2, HAP1, HAPLN3, HDC, HEY1, HIF3A, HIGD1B, HK3, HLA-DOB, HLA-DQA1, HLA-DQB1, HLA-DRA, HLA-DRB1, HLA-DRB5, HMCN2, HMGCLL1, HMOX1, HMSD, HOPX, HOXD4, HPD, HPR, HS6ST2, HSD17B13, HSD17B14, HSD17B6, HSH2D, HSPB3, HTRA4, IBSP, ICAM5, IDO1, IFI30, IFITM10, IGFBP1, IGFBP2, IGFN1, IGL, IGLL5, IGSF1, IGSF10, IGSF11, IGSF21, IKZF3, IL11, IL1RN, IL21R, IL2RB, IL2RG, IL7R, INHBA, IP6K3, IPCEF1, IRAG1, IRF4, IRF6, IRS2, IRX6, ISLR2, ISM1, ITGA11, ITGA4, ITGAD, ITGAL, ITGAX, ITGB7, ITIH3, ITK, ITLN1, ITLN2, JADE1, JAG2, JAK3, JCHAIN, JPH1, KANK4, KBTBD12, KCNA3, KCNE4, KCNE5, KCNIP2, KCNJ15, KCNN1, KCNN4, KCNQ3, KCTD19, KCTD4, KDR, KIF1A, KIF20A, KIF23, KIF5C, KISS1, KLF15, KLHDC7B, KLHL30, KRT14, KRT16, KRT17, KRT18, KRT19, KRT7, LAMC3, LAMP5, LAX1, LBH, LCK, LCN12, LCNL1, LEF1, LEFTY2, LEMD1, LGALS12, LHX6, LILRA4, LILRB1, LINGO1, LIPE, LOC102723407, LOC102724474, LOC102724971, LOC105375947, LOC112267855, LONRF2, LOXL2, LPL, LRATD2, LRP1B, LRRC15, LRRC8E, LRRIQ1, LSP1, LTB, LTF, LUM, LY6H, LY9, LYPD6, LYZ, LZTS1, MAL, MAOA, MAP2K6, MAP3K7CL, MAPK13, MAPK4, MAPK8IP2, MAPT, MARCHF1, MARCHF4, MAT1A, MATK, MATN3, MC1R, MCAM, MCOLN3, MED12L, MFAP5, MGST1, MICAL2, MILR1, MKI67, MLXIPL, MMP1, MMP11, MMP12, MMP13, MMP7, MMP9, MMRN1, MNDA, MOXD1, MRAP, MSR1, MT1A, MT1M, MT1X, MTUS2, MUSTN1, MXRA5, MYBL2, MYH11, MYH14, MYH7, MYLK3, MYO10, MYO1G, MYOC, MYOM2, MYOZ1, MYOZ2, MZB1, N4BP3, NAALAD2, NAP1L2, NCAM1, NCOR2, NDNF, NDRG4, NECTIN4, NELL2, NFASC, NGEF, NKAIN2, NKD1, NKG7, NLGN1, NNAT, NOD2, NOS1, NOTCH3, NR2F2, NR4A1, NR4A3, NRARP, NRIP3, NSG1, NTM, NUAK2, NUDT10, NUP210, NWD1, NXPH4, NYAP1, OLR1, OSCAR, OTC, OXTR, P2RX6, P2RY14, P4HA3, PACRG, PALS2, PAX7, PCDH1, PCDH11X, PCDH18, PCDH20, PCLAF, PCSK9, PDE3B, PDE4C, PDE4D, PDE6A, PDK4, PDLIM7, PDZRN4, PEBP4, PGA3, PGA4, PGA5, PGF, PHEX, PHF21B, PHLDA2, PIM2, PIR, PKD1L2, PKDREJ, PKHD1L1, PKIA, PKP2, PLA1A, PLA2G2D, PLAU, PLAUR, PLCH1, PLEK2, PLEKHG1, PLEKHN1, PLEKHS1, PLIN1, PLIN4, PLIN5, PLLP, PLPP2, PLPP4, PLPPR4, PLXNA4, PNMA6A, PNMT, PNP, PON3, POU2AF1, POU2F2, PPARG, PPBP, PPM1H, PPP1R1A, PPP1R1B, PPP1R9A, PRF1, PRG4, PRIMA1, PRKAR2B, PRLR, PRND, PROM1, PROX1, PRRG4, PRSS3, PRSS35, PTGDS, PTGER2, PTGER4, PTGS2, PTP4A3, PTPN22, PTPN7, PTPRC, PTPRCAP, PURG, PWWP3B, PXDNL, PYCR1, PYHIN1, PZP, RAPSN, RASAL3, RASGRP3, RASL10B, RBP4, RBPMS2, RELN, RET, RFX8, RGR, RGS16, RGS4, RGS5, RHOB, RHOU, RIMS4, RNASE2, ROR2, RPRML, RPS6KA6, RRM2, RSPH1, RSPO1, RUBCNL, RUNX1, RUNX2, RXRG, S100A1, S100A12, S100A8, S100A9, S1PR4, S1PR5, SACK1D, SAMD12, SAMSN1, SCARA5, SCG2, SCGN, SCIN, SCML4, SCN5A, SCN7A, SDC1, SDS, SEL1L3, SELE, SEMA3D, SEMA3G, SEMA5B, SEMA6B, SERPINA1, SERPINE1, SEZ6L2, SFRP1, SFRP2, SH2D1A, SH3RF2, SHC4, SHISA6, SHISAL1, SIGLEC15, SKAP1, SLAMF1, SLAMF6, SLAMF7, SLAMF9, SLC11A1, SLC12A8, SLC16A10, SLC16A12, SLC16A3, SLC16A9, SLC17A9, SLC19A2, SLC19A3, SLC1A7, SLC26A5, SLC2A5, SLC4A11, SLC6A4, SLC6A6, SLC7A10, SLC7A14, SLC7A4, SLCO4A1, SLITRK5, SLPI, SMKR1, SMOC2, SMPDL3B, SMTNL2, SNAP91, SNX20, SOCS2, SORCS1, SOST, SOWAHD, SOX10, SOX17, SP140, SP7, SPOCD1, SPOCK2, SPP1, SPRED3, SSTR1, ST6GALNAC3, ST8SIA4, ST8SIA5, STAR, STAT4, STIMATE-MUSTN1, STMN2, STXBP6, SUGCT, SULF1, SULT1A2, SYBU, SYDE2, SYN2, SYNPO2L, SYT12, SYT8, SYTL2, TACR2, TAGLN3, TASL, TBC1D10C, TBC1D2, TBX2, TCAP, TCHH, TECTA, TENM2, TENM3, TENM4, TESPA1, THBS2, THBS4, THEM5, THRSP, THSD7B, THY1, TIFAB, TIMD4, TIMP4, TLCD4, TLL2, TLR7, TLR8, TM4SF18, TM4SF19, TM7SF2, TMC7, TMEM100, TMEM119, TMEM130, TMEM132C, TMEM158, TMEM163, TMEM200A, TMEM225, TMEM26, TMEM38A, TNC, TNFAIP6, TNFRSF11B, TNFRSF4, TNFSF10, TNFSF11, TNFSF15, TNN, TNNC1, TNNT2, TNR, TPPP, TPX2, TRAF3IP3, TRARG1, TRDN, TREM1, TREM2, TREML1, TRHDE, TRIM63, TRPC4, TRPC6, TRPV4, TSC22D3, TSPAN11, TSPAN15, TSPAN7, TTYH1, TUBB3, TUBB4A, TYMP, UACA, UBASH3A, UHRF1, ULBP1, ULBP2, VASH2, VAT1L, VCAM1, VDR, VEGFD, VIPR1, VIPR2, VIT, VMO1, VNN2, VSNL1, VSTM2A, VTN, VWA5B2, VWF, WFDC1, WFDC2, WFIKKN2, WIF1, WNK3, WNT10B, WNT4, WNT5A, WSCD2, XCL2, XKR4, ZAP70, ZBP1, ZBTB16, ZBTB8B, ZDHHC11B, ZNF683
Column: Table1.xlsx-1_GSE76717_limma差异分析-symbol

Genes (358): A2M, ABCA8, ABTB3, ACAN, ACE2, ADAMDEC1, ADAMTS12, ADAMTS14, ADAMTS15, ADAMTS16, ADRA2A, ADRA2B, ADRB1, ADSS1, AMH, AOC2, APBA2, AR, ARK2C, ASPA, ASXL3, ATP6V0D2, BAMBI, BEND6, BEX2, BEX5, BGLAP, BLID, BLM, C19orf81, C22orf31, C4A, C4B, C4BPB, CACNA1C, CACNA2D4, CACNB4, CALHM6, CBLN1, CBLN4, CBX8, CCBE1, CCDC148, CCIN, CCN4, CCNE1, CD109, CD22, CD248, CD70, CD72, CD79B, CDCP1, CDHR4, CDKL2, CDKN2A, CDKN2B, CEMIP, CFP, CGREF1, CHIT1, CHRDL2, CHST1, CHSY3, CILP2, CLDN14, CLEC3B, CNNM1, CNTNAP2, COL10A1, COL11A1, COL1A1, COL1A2, COL28A1, COL2A1, COL3A1, COL4A1, COL4A2, COL4A5, COL4A6, COL5A1, COL5A2, COL6A3, COL7A1, COL8A1, COMP, CPNE5, CREB3L1, CRLF1, CRTAC1, CRYBG1, CSDC2, CST2, CST6, CTHRC1, CXCL13, CXCL14, CYP19A1, CYP27C1, DIO2, DIRAS1, DLG2, DLX3, DLX5, DMP1, DNAJC22, DUSP26, EBF2, ECT2L, EDNRB, EFNB3, ELAPOR2, ENHO, ENPP2, EPS8L1, ERFE, FAM169A, FAM241A, FAP, FCGBP, FCGR1A, FGF12, FGF18, FGF7, FJX1, FLVCR2, FN1, FNDC10, FOLH1, FPR1, FZD8, GALNT3, GALNT5, GAP43, GFRA2, GOLGA7B, GPBAR1, GPHRB, GPR37, GPR68, GPR84, GPR85, GPR88, GPRIN1, GREM1, GRM7, GSC, GUCY1B1, H2BC18, HAMP, HAPLN3, HAS2, HIF3A, HKDC1, HLA-DQA1, HLA-DRB1, HMGA2, HMGCLL1, HMSD, HPD, HSD17B14, HSPB3, HTR4, IBSP, ICAM4, ICAM5, IFITM10, IGFBP1, IGFBP2, IGFN1, IGSF21, IL11, IL7R, ILDR2, IQGAP3, IRF6, ISM1, ITGA4, ITLN1, JAG2, KBTBD12, KCNG1, KCNJ15, KCNN4, KCTD4, KLHL33, KRT14, KRT16, KRT7, LAMA1, LBH, LINGO1, LMO3, LOC107985876, LOXL2, LRATD2, LRRC15, LRRIQ1, LSP1, LUM, MAGEL2, MAP2K6, MAP3K7CL, MARCHF4, MATN3, MATN4, MC1R, MCOLN3, MED12L, MFAP2, MLPH, MMP11, MMP12, MMP13, MMP9, MOXD1, MT1F, MTUS2, MXRA5, MYEF2, MYLK3, NAALAD2, NALF1, NAP1L2, NDRG4, NECTIN4, NELL2, NFASC, NGEF, NPY2R, NRIP3, NSG1, NUDT10, NXPH4, NYAP1, OR2A4, P4HA3, PACRG, PALS2, PCDH1, PCDH20, PCDH9, PCSK9, PDLIM7, PDPN, PHEX, PHLDA2, PKIA, PLA2G5, PLEK2, PLEKHN1, PLEKHS1, PLPP4, PNMT, PPM1H, PRG4, PRKAR2B, PRLR, PROX1, PRSS3, PTPRZ1, PYCR1, PZP, RANBP3L, RBPJL, RBPMS2, RELN, RET, RFX8, RGS16, RHOBTB3, RHOU, RNASE2, RPRML, RPS6KA6, RSPO2, RSPO4, RUNX1, S1PR5, SAMD12, SAMSN1, SCG2, SCIN, SCUBE1, SDC1, SERINC2, SERPINE1, SEZ6L2, SFN, SFRP2, SH3RF2, SHISA6, SHISAL1, SIGLEC15, SLAMF1, SLAMF8, SLC12A8, SLC16A9, SLC17A9, SLC26A5, SLPI, SP140, SP7, SPHK1, SPOCD1, SPP1, SPRED3, STEAP1, STIL, STMN2, STXBP6, SUGCT, SULF1, SULT1A2, SYT12, SYT8, TBXA2R, TCEAL2, TCF23, TDRD9, TEDC2, TENM4, THBS2, THEMIS, THY1, TIPARP, TLCD4, TMEM158, TMEM163, TMEM200A, TNC, TNFRSF11B, TNFRSF12A, TNFRSF6B, TNFSF11, TP63, TRDN, TREM1, TREM2, TREML1, TRIM63, TRPV4, TSPAN11, TUBB3, ULBP1, VAX2, VDR, VIPR2, VSNL1, VSTM2A, WFDC2, WFIKKN2, WNT10B, WNT5A, WSCD2, WWC1, ZNF883, ZNF93
Column: Table1.xlsx-2_GSE76717_blue_module-blue_module

Genes (494): ABCB1, ABTB2, ACKR1, ACSF2, ADAM28, ADAMTS1, ADAMTS19, ADAMTS8, ADCYAP1, ADD2, ADGRG5, ADGRL4, ADM5, ADORA3, ADRA1B, AGMAT, AHR, AK5, ALOX15B, ALPK2, AMZ1, ANO4, ANO5, ANO9, ANXA2R, APCDD1L, APLN, APOBEC3H, APOLD1, AQP2, AQP5, ARHGAP15, ARHGAP28, ARHGEF15, ATP10A, BATF2, BCL11B, BCL6B, BDKRB2, BEGAIN, BHLHE40, BHLHE41, BICDL1, BLK, BLNK, BMAL2, BRINP1, C16orf54, C1QTNF3, C5orf58, C6orf132, CADM1, CADPS, CALCRL, CAMK4, CAPN11, CARD11, CARMIL2, CBFA2T3, CCDC150, CCDC194, CCDC42, CCDC88C, CCL11, CCL21, CCL4, CCL5, CCL8, CCN5, CCR2, CCR4, CCR5, CCR6, CCR7, CD19, CD2, CD247, CD300LB, CD38, CD3D, CD3E, CD3G, CD40LG, CD48, CD5, CD52, CD6, CD7, CD79A, CD83, CD8A, CD96, CDH5, CDH6, CDHR5, CENPQ, CETP, CFAP161, CFD, CFI, CHAD, CLDN5, CLEC1A, CLEC4A, CLEC4E, CLEC5A, CMA1, CNFN, COL17A1, COL23A1, COLEC10, COXFA4L2, CPA3, CPLX1, CPZ, CRABP2, CRHBP, CRTAM, CST7, CTSS, CTSW, CTTNBP2, CX3CR1, CXCL10, CXCL11, CXCL12, CXCL5, CXCL8, CXCL9, CXCR3, CXCR6, CYP26B1, CYP4B1, CYSLTR2, CYTIP, CYTL1, CYYR1, DACT2, DDIT4, DEPP1, DERL3, DHH, DIPK2B, DLL4, DOCK10, DPP4, DRC2, DRD1, DRP2, DUOXA2, EFCC1, ELAPOR1, ELFN1, ELL2, ENC1, ENPEP, ENPP5, EOMES, EPHA3, EPHB3, ERRFI1, ESM1, ETS1, ETV7, EVI2A, EVI2B, EXOC3L1, EXOC3L2, F7, FAIM2, FAM124B, FAM167B, FAM228A, FASLG, FAT1, FCHO1, FCMR, FCN3, FGF11, FGFBP2, FHDC1, FHL2, FKBP5, FLT4, FMO3, FNDC1, FOXF1, FOXS1, GADD45G, GBP5, GCNT4, GIMAP7, GIPC3, GIPR, GLI3, GMFG, GNGT2, GNLY, GPC6, GPIHBP1, GPR12, GPR141, GPR4, GPR65, GPX3, GRB7, GRIK3, GRIP1, GRIP2, GRM2, GUCY1A1, GUCY1A2, GZMA, GZMB, GZMH, GZMK, GZMM, H1-8, H4C12, HEY1, HIGD1B, HLA-DOA, HLA-DQA2, HLA-DRA, HMCN2, HOXD4, HPR, HRH1, HSD17B6, HSH2D, HSPA12B, IGL, IGLL5, IGSF1, IGSF11, IKZF3, IL13RA2, IL18RAP, IL1B, IL21R, IL2RB, IL2RG, INHBA, IP6K3, IPCEF1, IRAG2, IRF1, IRF4, IRS2, ISLR2, ITGA2, ITGA2B, ITGAD, ITGAL, ITGB7, ITK, ITPKC, JADE1, JAML, JCHAIN, KCNA3, KCNE4, KCNK13, KCNQ3, KDR, KIAA1217, KIF26B, KLF15, KLF9, KMO, KRT17, KRT18, LAG3, LAMP5, LAX1, LCK, LEF1, LHX6, LMO2, LOC102723407, LOC102724971, LPAR6, LRRC39, LRRC8E, LTA, LTB, LY6H, LY6K, LY9, LYPD1, LZTS1, MALL, MAPK4, MAPK8IP2, MARCHF1, MFAP5, MFSD2A, MICAL2, MILR1, MMP1, MNDA, MPZL3, MS4A14, MS4A2, MT1A, MT1E, MT1G, MT1M, MT1X, MT2A, MTHFD2, MUC20, MUC6, MYCN, MYH14, MYO10, MYO5C, MYOZ1, MZB1, N4BP3, NCOR2, NETO2, NEURL1B, NHSL2, NKG7, NLRP6, NMUR1, NR4A3, NRARP, NTM, OASL, OSR1, OVGP1, PCDH10, PCDH11X, PCDH11Y, PCDH17, PCDH18, PDCD1, PDE4C, PDK4, PER1, PGF, PHOSPHO1, PIK3R1, PIM2, PKD1L1, PLEKHG1, PLPP2, PLPPR4, PLVAP, PLXNA4, PMAIP1, PNMA6A, PODXL, PON3, POSTN, POU2AF1, POU2F2, PPBP, PPP1R1B, PRF1, PRICKLE1, PRND, PRR5L, PRRT4, PRSS35, PTGDR, PTGER4, PTP4A3, PTPN22, PTPN7, PTPRCAP, PTPRD, PTPRH, PWWP3B, PYHIN1, RAMP1, RASAL3, RASGRF2, RASGRP1, RASGRP3, RGCC, RHOH, RIMBP2, RNF125, ROR2, RPGRIP1, RPH3AL, RSPO1, RUBCNL, RUNX2, SAMD3, SCML2, SCML4, SCN4A, SCTR, SEL1L3, SELE, SEMA3A, SEMA5B, SEMA7A, SGIP1, SH2D1A, SH2D2A, SHISA2, SHISAL2A, SIRAL2, SIRPG, SIT1, SKAP1, SLA2, SLAMF6, SLAMF7, SLAMF9, SLC16A10, SLC16A14, SLC19A2, SLC2A14, SLC45A3, SLC60A1, SLC6A6, SLC7A4, SLC7A9, SLCO2A1, SMC1B, SMPDL3B, SORCS1, SOX18, SPN, SPNS2, SPOCK2, STAT4, STC2, STRA6, STRIP2, SUMO4, SYBU, SYDE2, SYTL1, TACR1, TARP, TAS1R3, TASL, TBC1D10C, TBX21, TCF7, TCHH, TESPA1, TGM1, THSD7B, TIAM2, TIFAB, TIPE1, TLR7, TM4SF18, TMC7, TMEM119, TMEM178B, TMEM51, TMEM74B, TNF, TNFAIP6, TNFRSF4, TNFSF10, TNFSF15, TNN, TNNT3, TRAF3IP3, TSC22D3, TTC16, TUBB4A, TXK, UBASH3A, UBD, ULBP2, UNC5CL, VCAM1, VEPH1, VMO1, VNN2, VSIG2, VTN, VWF, WNK3, XCL1, XCL2, ZAP70, ZBP1, ZBTB16, ZCCHC12, ZFAND5, ZNF683, ZNF831
Column: Table1.xlsx-3_GSE76717_turquoise_module-turquoise_module

Genes (5): FNDC1, IRS2, MFAP5, PKIA, THBS2
Column: Table1.xlsx-4_GSE76717_lasso_gene-Gene

Genes (27): ALPK2, COL1A1, COL1A2, COL3A1, COL5A1, COL5A2, CXCL12, CXCL14, FNDC1, GADD45G, IP6K3, IRS2, LUM, MAP3K7CL, MFAP5, MXRA5, NAALAD2, NR4A3, PKIA, PROX1, PTP4A3, RASGRP3, SLPI, THBS2, TM4SF18, TNFAIP6, TNFSF10
Column: Table1.xlsx-5_GSE76717_RF-Gene

Genes (1828): AASS, ABAT, ABCA1, ABCA5, ABCA6, ABCA8, ABCB1, ABCB4, ABCD2, ABCG4, ABLIM1, ABLIM2, ABTB3, ACACB, ACADL, ACAN, ACAP1, ACE, ACP3, ACSM1, ACSM3, ACSM5, ACTA2, ACTC1, ACTG2, ACVR1C, ADAM12, ADAM19, ADAM23, ADAM28, ADAM33, ADAM8, ADAMDEC1, ADAMTS12, ADAMTS14, ADAMTS15, ADAMTS16, ADAMTS8, ADAMTS9, ADARB2, ADCY4, ADCY5, ADCYAP1, ADCYAP1R1, ADD2, ADGRD1, ADGRE1, ADGRE2, ADGRG2, ADGRG3, ADGRG6, ADGRL3, ADGRL4, ADH1B, ADH1C, ADH4, ADHFE1, ADIPOQ, ADM2, ADORA2B, ADORA3, ADRA2A, ADTRP, AEN, AFAP1, AFAP1L1, AFF2, AGAP4, AGBL4, AGMAT, AGRN, AGT, AGTR1, AIM2, AJM1, AK5, AK7, AKAP19, AKAP5, AKAP6, AKR1B1, AKR1C1, AKR1C2, AKR7L, ALCAM, ALDH1A1, ALDH1B1, ALDH1L1, ALDH1L2, ALDH2, ALDH3A1, ALDH3A2, ALDH6A1, ALKAL2, ALOX15B, AMDHD1, AMER2, AMHR2, AMY2B, AMZ1, ANGPT2, ANGPT4, ANGPTL1, ANGPTL5, ANGPTL7, ANK1, ANKFN1, ANKRD22, ANKRD31, ANKRD34C, ANKRD36, ANKRD36B, ANKRD36C, ANO1, ANO4, ANO9, ANOS1, ANTXR1, ANXA2R, ANXA3, AOAH, AOX1, APBA2, APC2, APCDD1, APCDD1L, APLN, APLNR, APLP1, APOA1, AQP2, AQP4, AQP7, AR, ARC, ARHGAP22, ARHGAP42, ARHGAP8, ARHGEF17, ARL4C, ARMC12, ARSI, ASB2, ASIC2, ASPG, ASPHD1, ASPHD2, ASPN, ASPNAT, ASTN1, ASXL3, ATF3, ATOH8, ATP1A2, ATP1B1, ATP6V0D2, AZGP1, B3GALT1, B3GALT2, BACH2, BAIAP2, BAIAP2L1, BAMBI, BANK1, BATF3, BBC3, BCAM, BCAR3, BCHE, BCL11A, BCL11B, BCL2A1, BCL6, BCO2, BEND6, BEND7, BEX1, BEX2, BEX5, BHLHE40, BIK, BMAL1, BMAL2, BMP3, BMP7, BMX, BNIP3L, BPI, BPIFB4, BRINP3, BRSK2, BTBD3, BTG2, BTLA, BTN3A1, C12orf75, C15orf62, C16orf54, C19orf18, C1QL4, C1QTNF3, C1QTNF4, C1QTNF6, C1orf115, C1orf94, C22orf31, C2CD4A, C2orf66, C2orf72, C3orf80, C4A, C5orf46, C6, C6orf132, C6orf163, C6orf58, C7, CA12, CA3, CAB39L, CABP7, CABYR, CACNA1C, CACNA1E, CACNA1H, CACNA1I, CACNA2D3, CACNG6, CACNG8, CADM1, CADM2, CALCOCO2, CALCR, CALD1, CAMK2N2, CAMK4, CAPN9, CARD16, CARMIL2, CASKIN1, CASP1, CASQ2, CATSPER1, CATSPERB, CATSPERE, CATSPERT, CBLN1, CBLN4, CBS, CBX8, CCDC102B, CCDC13, CCDC138, CCDC148, CCDC160, CCDC178, CCDC181, CCDC190, CCDC28B, CCDC3, CCDC39, CCDC68, CCDC69, CCDC80, CCDC81, CCIN, CCL11, CCL13, CCL19, CCL21, CCL3, CCL4, CCL5, CCL8, CCN1, CCN4, CCN5, CCND1, CCR5, CCR6, CCR7, CD101, CD163, CD163L1, CD1C, CD2, CD209, CD226, CD244, CD247, CD248, CD27, CD276, CD28, CD300A, CD300E, CD300LB, CD300LF, CD34, CD38, CD3D, CD3E, CD3G, CD40LG, CD48, CD5, CD52, CD6, CD69, CD7, CD72, CD74, CD79A, CD79B, CD80, CD83, CD8A, CD8B, CD93, CD96, CDC42EP3, CDC45, CDC50B, CDC7, CDCP1, CDH19, CDH20, CDH23, CDH6, CDK6, CDKL2, CDKL5, CDKN2A, CDKN2B, CDNF, CDO1, CDYL2, CEACAM21, CECR2, CEL, CEMIP, CENATAC, CEND1, CENPM, CENPP, CERCAM, CES4A, CFAP210, CFAP46, CFAP57, CFAP61, CFP, CGREF1, CH25H, CHAC1, CHAD, CHADL, CHDH, CHKA, CHODL, CHRDL2, CHST1, CHST6, CHST7, CHST9, CHSY3, CIDEA, CIDEC, CIITA, CILP2, CIMAP1B, CIMIP2B, CKB, CKMT2, CLCA2, CLDN10, CLDN11, CLEC11A, CLEC18A, CLEC18B, CLEC3B, CLEC4G, CLEC5A, CLGN, CLHC1, CLIC5, CLMB, CLSTN2, CLXN, CMA1, CMKLR2, CMTM1, CNKSR2, CNN1, CNN2, CNNM1, CNNM2, CNTFR, CNTN1, CNTN3, CNTNAP3B, COBL, COCH, COL10A1, COL11A1, COL12A1, COL13A1, COL15A1, COL17A1, COL18A1, COL1A1, COL1A2, COL22A1, COL27A1, COL28A1, COL3A1, COL4A1, COL4A2, COL4A3, COL4A4, COL5A1, COL5A2, COL6A6, COL7A1, COL8A1, COL9A1, COL9A3, COLEC10, CORO6, COXFA4L2, COXFA4L3, CPAMD8, CPE, CPM, CPNE5, CPNE9, CPXM1, CPXM2, CR1, CRABP1, CRABP2, CRACD, CRACR2B, CRB2, CREB3L1, CREG2, CRHBP, CRPPA, CRTAM, CSDC2, CSPG4, CST6, CST7, CTH, CTHRC1, CTSC, CTSE, CTSG, CTSV, CTSW, CTTNBP2, CX3CR1, CXCL1, CXCL10, CXCL11, CXCL12, CXCL14, CXCL16, CXCL3, CXCL9, CXCR2, CXCR3, CXCR6, CXXC4, CYFIP2, CYP19A1, CYP26A1, CYP3A5, CYP46A1, CYP4B1, CYP4F11, CYP4F12, CYP51A1, CYTH4, DACH1, DACT1, DACT2, DCBLD1, DCDC1, DCLK3, DCXR, DDAH1, DDIT4L, DEPP1, DERL3, DGAT2, DGCR6, DGKB, DGKG, DGKH, DGKI, DHCR24, DHRS13, DIAPH3, DIO2, DIPK2B, DIRAS1, DLG2, DLGAP1, DLL4, DLX3, DLX5, DMP1, DNAH14, DNAJC22, DNER, DOCK10, DOK5, DOK7, DPP4, DPP6, DRD1, DSP, DTHD1, DTL, DUSP14, DUSP2, DYNLRB2, DYNLT5, E2F7, EBF2, EBLN2, ECHDC2, ECHDC3, EDA2R, EDNRA, EDNRB, EFCAB12, EFCC1, EFHB, EFHD1, EFNB3, EGF, EGFL8, EGLN3, EGR1, EGR2, EGR3, EHD3, EHF, ELAPOR1, ELAVL4, ELL2, ELMOD1, EMCN, EMILIN3, EN2, ENC1, ENHO, ENKUR, ENPEP, ENPP1, ENPP2, ENTPD2, ENTPD7, EOMES, EPB41L4B, EPHA1, EPHA7, EPHB1, EPHB6, EPHX3, EPPK1, EPS8L1, EPYC, ERBB3, ERICH2, ERP27, ERVMER34-1, ESM1, ESR2, ESYT3, ETV7, EVA1A, EVA1C, EVPL, EXOC3L1, EXTL1, EYA1, F3, F5, FABP4, FAH, FAM107A, FAM110C, FAM124B, FAM135B, FAM161A, FAM163A, FAM163B, FAM167A, FAM167B, FAM169A, FAM180A, FAM20A, FAM221A, FAM229A, FAM47E-STBD1, FAM90A1, FAP, FASLG, FASN, FAT1, FAXDC2, FBLIM1, FBXL13, FBXL22, FBXO2, FCER1A, FCER2, FCGBP, FCGR1A, FCGR2A, FCGR3A, FCGR3B, FCMR, FCN1, FCN3, FGF1, FGF22, FGF7, FGFBP2, FHAD1, FHDC1, FHL2, FHL3, FHL5, FHOD3, FIBCD1, FILIP1L, FJX1, FKBP5, FLNC, FLT4, FMN2, FMO3, FN1, FNDC1, FNDC10, FNDC7, FOSB, FOSL1, FOXD2, FOXF2, FOXO1, FOXO3, FOXP2, FOXS1, FPGT-TNNI3K, FPR2, FRAT1, FRK, FSCN2, FST, FUT7, FXYD1, FXYD3, FZD7, FZD8, FZD9, G6PD, GABARAPL1, GALNT14, GALNT15, GALNT17, GALNT3, GALNT5, GAMT, GAP43, GAS7, GATA4, GATA5, GBP1, GBP3, GBP5, GCDH, GCHFR, GCNA, GCNT4, GDF15, GEM, GFAP, GFI1, GFPT2, GIPC3, GJC1, GJD3, GKAP1, GLDC, GLI3, GLIS1, GLIS2, GLP2R, GLUL, GLYCTK, GNB4, GNLY, GNRH1, GOLGA7B, GPAM, GPBAR1, GPD1, GPHA2, GPIHBP1, GPM6A, GPM6B, GPR12, GPR141, GPR153, GPR20, GPR21, GPR37L1, GPR65, GPR68, GPR75, GPR82, GPR83, GPR84, GPR85, GPR88, GPRC5A, GPRIN3, GPSM1, GPT, GPX3, GPX8, GRB7, GREM1, GRIA2, GRIA4, GRID2, GRIK3, GRIK4, GRIN2D, GRM7, GSC, GSDMA, GSE1, GSG1L, GSN, GSTM3, GSTO2, GSTT1, GSTT2, GTSF1, GUCY1A1, GUCY1A2, GUCY1B1, GYG2, GZMA, GZMB, GZMH, GZMK, GZMM, H2AC11, HAND2, HAPLN2, HAPLN3, HAS1, HBA2, HBB, HCN1, HCST, HDC, HELB, HEPACAM, HES4, HEY1, HGF, HHIP, HIC1, HIF3A, HIP1R, HKDC1, HLA-DOA, HLA-DOB, HLA-DPA1, HLA-DPB1, HLA-DQA2, HLA-DQB2, HLA-DRA, HLA-DRB1, HMCN1, HMGA2, HMGCLL1, HMGN5, HMOX1, HOGA1, HOXD8, HPCAL4, HPD, HPGD, HPR, HR, HRCT1, HS3ST1, HS3ST3B1, HS6ST2, HSD17B13, HSD17B14, HSD17B3, HSD17B6, HSD3B7, HSPA4L, HTR2C, HTR7, HTRA1, HTRA3, HTRA4, HUNK, HYAL1, IBSP, ICA1L, ICAM4, ICAM5, ID1, IDO1, IER2, IER5L, IFI6, IFITM10, IFT122, IGDCC4, IGFBP1, IGFBP2, IGFBP3, IGFBP4, IGFBP7, IGFL2, IGSF1, IGSF10, IGSF11, IGSF21, IKZF3, IL11, IL11RA, IL12RB2, IL17RB, IL1B, IL1R2, IL1RN, IL21R, IL22RA1, IL2RA, IL2RB, IL32, IL33R, IL34, IL3RA, IL4I1, IL6, IL7, IL7R, INHA, INHBA, INKA1, INPP4B, INSRR, INSYN2B, IP6K3, IPCEF1, IQCJ-SCHIP1, IQGAP3, IRAG1, IRF6, IRF7, IRS2, IRX1, IRX3, IRX6, ISG15, ISLR2, ITGA10, ITGA11, ITGA2, ITGA4, ITGA8, ITGAL, ITGAX, ITGB3, ITGB4, ITGB7, ITGBL1, ITIH3, ITK, ITLN1, ITLN2, ITM2A, IZUMO4, JADE1, JAG1, JAG2, JAK3, JAKMIP1, JAKMIP3, JAML, JCHAIN, JPH1, JPH2, JSRP1, JUNB, JUP, KALRN, KANK4, KBTBD11, KCNA2, KCNA3, KCNA4, KCNAB1, KCNC3, KCND2, KCNE1, KCNE4, KCNG1, KCNH7, KCNIP2, KCNIP3, KCNJ10, KCNJ15, KCNJ5, KCNK2, KCNMB1, KCNMB2, KCNN4, KCNQ3, KCNT1, KCTD4, KDELR3, KIAA0040, KIF17, KIF19, KIF1A, KIF21A, KIF21B, KIF26B, KIF5A, KIF5C, KISS1, KLB, KLF15, KLF16, KLF9, KLHDC7B, KLHDC8A, KLHL30, KLHL35, KLRB1, KLRC1, KLRD1, KLRF1, KRT14, KRT16, KRT18, KRT7, LAG3, LAMA2, LAMA3, LAMA4, LAMB3, LAMC3, LAMP3, LAMP5, LANCL3, LAX1, LBH, LCK, LCN12, LCNL1, LDB3, LDHD, LGALS12, LGI2, LGI4, LHCGR, LHFPL1, LHX6, LIF, LIFR, LILRA2, LILRB1, LIMD2, LINGO1, LIPE, LMO7, LMTK3, LOC102723407, LOXL2, LPAR1, LPL, LRATD1, LRATD2, LRFN5, LRP1B, LRRC15, LRRC17, LRRC32, LRRC39, LRRC4B, LRRC61, LRRC69, LRRC70, LRRC8E, LRRIQ1, LRRN1, LRRN2, LRRTM4, LSMEM1, LSP1, LSR, LTB, LUM, LUZP2, LVRN, LY6G5B, LY6H, LY86, LY9, LYPD1, LYPD2, LYPD3, LYPD6, LYVE1, LZTS1, MACC1, MACF1, MAGED4, MAL2, MAMDC2, MAOA, MAP2K6, MAP3K7CL, MAPK13, MAPK4, MAPT, MARCKSL1, MARCO, MASP1, MATK, MATN2, MATN4, MCAM, MCCC1, MCM10, MCOLN3, MCTP2, MDFI, MDK, MECOM, MEIS2, MEMO1, MEOX1, MEX3A, MEX3B, MFAP2, MFAP5, MGAM, MGST1, MICAL2, MICB, MKX, MLIP, MLXIPL, MME, MMP1, MMP11, MMP12, MMP25, MMP9, MORN3, MOXD1, MPP7, MPZ, MRAP, MRC1, MS4A1, MS4A2, MS4A4E, MSR1, MSTN, MT1X, MTURN, MXI1, MXRA5, MYCL, MYH11, MYH14, MYH7, MYL3, MYL9, MYLK, MYLK3, MYO10, MYO1A, MYO1D, MYO1G, MYO5B, MYO7A, MYOC, MYOCD, MYOF, MYOT, MYOZ1, MYOZ2, MZB1, N4BP3, NAALAD2, NALF1, NANOS1, NAP1L2, NAT2, NAV3, NBL1, NCALD, NCAM1, NCBP3, NDNF, NDRG2, NDRG4, NEB, NECAB1, NEGR1, NEK5, NEK6, NELL2, NEURL1B, NEURL3, NFASC, NFE2, NFIA, NFYB, NHS, NHSL2, NKD1, NKG7, NKX6-1, NLGN1, NLRC3, NLRC5, NLRP3, NME1, NME8, NNAT, NOCT, NOG, NOSTRIN, NOTCH3, NOXRED1, NPAS1, NPNT, NPR1, NQO1, NR2F2, NR5A2, NRARP, NRCAM, NREP, NRIP2, NRIP3, NSG1, NT5E, NTF3, NTM, NUAK2, NUDT10, NUGGC, NUP210, NUTM2B, NWD1, NXNL2, NXPH4, NYAP1, OAS3, OASL, OCA2, OGN, OLFML2B, OLR1, OPRL1, OSCAR, OSGIN1, OSM, OSR2, OTC, OTUB2, OTUD7B, OXTR, P2RX6, P2RY10, P2RY14, P3H4, P4HA3, PADI2, PAIP2B, PAK3, PAPLN, PAWR, PAX5, PAX7, PCDH1, PCDH11X, PCDH12, PCDH15, PCDH18, PCDHA6, PCDHGA12, PCDHGC5, PCK1, PCSK2, PCSK9, PCYT2, PDCD1, PDE3B, PDE4C, PDE4D, PDE5A, PDE6A, PDGFRL, PDIA5, PDK4, PDLIM7, PDZRN4, PEBP4, PER1, PET100, PGAM2, PGBD5, PGF, PHEX, PHIP, PHLDA1, PHLDA2, PHYHD1, PHYHIPL, PID1, PIM2, PIR, PKD2L1, PKHD1L1, PKP1, PKP2, PLA1A, PLA2G2D, PLA2G5, PLA2G7, PLAAT5, PLAC8, PLAU, PLAUR, PLCH1, PLCH2, PLCXD3, PLD4, PLEK2, PLEKHG2, PLEKHN1, PLEKHS1, PLIN1, PLIN2, PLIN4, PLIN5, PLK1, PLLP, PLN, PLOD1, PLP1, PLPP4, PLPPR4, PLVAP, PLXNB3, PNCK, PNISR, PNMT, PNPLA2, PNPLA7, POF1B, POMC, POMK, PON2, PON3, POPDC1, POU2AF1, POU5F1B, POU6F2, PPARG, PPARGC1A, PPEF1, PPIL6, PPM1J, PPM1K, PPP1R12B, PPP1R14A, PPP1R1A, PPP1R1B, PPP1R1C, PPP1R36, PPP1R3F, PPP1R3G, PPP1R42, PPP1R9A, PPP4R4, PRCD, PRDM1, PRF1, PRG4, PRIMA1, PRKAG3, PRKAR2B, PRKCQ, PRLR, PRND, PRODH, PRR15, PRR22, PRR29, PRRG4, PRRT4, PRSS23, PRSS3, PRSS35, PRSS50, PSD, PSORS1C1, PTCH1, PTGDS, PTGER2, PTGER4, PTGR2, PTP4A3, PTPN7, PTPRB, PTPRCAP, PTPRD, PTPRQ, PTPRS, PTPRZ1, PTX3, PWWP3B, PXMP2, PYCR1, PYGM, PYHIN1, RAB27B, RAB38, RAB3C, RAC2, RADX, RAET1G, RAI14, RAI2, RALGPS2, RANBP3L, RAPGEF3, RAPGEF4, RAPSN, RASAL3, RASD2, RASGEF1A, RASGRF2, RASGRP1, RASL10B, RBFOX1, RBM11, RBM24, RBMS3, RBP1, RBP4, RBP7, RCAN2, REEP6, RELN, RERGL, RET, RETREG1, RFLNA, RGR, RGS13, RGS16, RGS3, RGS4, RGS5, RHBDL2, RHOB, RHOBTB3, RHOH, RHOU, RIC3, RIMBP2, RIMBP3B, RIMS4, RIPK4, RMI2, RNASE2, RND1, RND2, RNF150, RNF152, RNF157, RNF182, ROBO2, ROPN1L, RORB, RORC, RPGR, RPGRIP1, RPRML, RPS26, RPS6KA2, RRAD, RSAD2, RSPH1, RSPO1, RSPO2, RSPO3, RSPO4, RTL3, RTN4R, RUBCNL, RUNDC3B, RUNX1, RUNX2, RWDD3, RXFP1, RXRG, RYR3, S100A1, S100A8, S100A9, S100B, S1PR4, S1PR5, SAA1, SACK1D, SACS, SALL4, SAMD10, SAMD14, SAMD3, SAMHD1, SBSPON, SCARA5, SCARF2, SCD, SCG2, SCG3, SCG5, SCGN, SCIN, SCML4, SCN7A, SCNN1A, SCUBE2, SCUBE3, SDC1, SDS, SDSL, SEBOX, SECTM1, SEL1L3, SELE, SEMA3A, SEMA3G, SEMA5A, SEMA5B, SEMA6B, SEMA7A, SERPINA1, SERPINA3, SERPINA5, SERPINE1, SERPINE2, SERPINF2, SERPINH1, SEZ6L2, SFN, SFRP5, SGCD, SGCG, SGK2, SGPP2, SGSM1, SH2B2, SH2D1A, SH2D2A, SH2D4B, SH3PXD2A, SH3RF2, SHANK1, SHC4, SHE, SHISA6, SHISA9, SHISAL1, SHMT1, SHOX2, SIGLEC11, SIGLEC15, SIPA1L2, SIT1, SKAP1, SKIDA1, SLA2, SLAMF6, SLAMF7, SLC12A8, SLC15A2, SLC16A11, SLC16A12, SLC16A3, SLC16A9, SLC19A2, SLC19A3, SLC1A3, SLC24A3, SLC25A10, SLC25A27, SLC25A29, SLC28A3, SLC2A3, SLC2A4, SLC2A5, SLC35F1, SLC38A11, SLC38A5, SLC39A8, SLC44A3, SLC45A3, SLC48A1, SLC4A11, SLC4A5, SLC6A20, SLC6A4, SLC6A6, SLC6A9, SLC7A1, SLC7A4, SLC7A8, SLC8A3, SLCO4A1, SLCO4C1, SLFN12L, SLIT3, SLITRK5, SLITRK6, SLN, SMIM43, SMIM5, SMOC2, SMTNL2, SNAP25, SNAP91, SNURF, SOCS3, SORBS2, SORCS1, SOWAHA, SOWAHD, SOX10, SOX17, SOX2, SP140, SP5, SPARCL1, SPATA18, SPATA25, SPATA6, SPATA9, SPDYA, SPHK1, SPMIP5, SPNS2, SPOCD1, SPOCK2, SPOCK3, SPP1, SPRED3, SPSB1, SPTB, SPTBN2, SRD5A1, SREBF1, SRSF12, SSTR1, SSTR5, ST3GAL1, ST3GAL5, ST6GAL2, ST6GALNAC1, ST6GALNAC2, ST6GALNAC3, STAC, STAP1, STAT4, STC2, STEAP1, STEAP2, STEAP3, STK31, STK32B, STK33, STK38L, STMN2, STMN3, STOX1, STRA6, STXBP6, SUGCT, SULF1, SULT1A1, SULT1A2, SULT1C2, SUN2, SYBU, SYCP2L, SYN1, SYN2, SYN3, SYNDIG1, SYPL2, SYT1, SYT12, SYT3, SYT6, SYT8, SYTL1, SYTL2, SYTL4, SYTL5, TAC1, TAFA5, TAGLN3, TAS1R1, TASL, TBC1D10C, TBC1D3F, TBX18, TBX2, TBX22, TBX5, TBXA2R, TC2N, TCAP, TCEA3, TCEAL2, TCEAL5, TCEAL6, TCF23, TCN2, TDO2, TDRD10, TDRD6, TEAD4, TENM3, TENM4, TESC, TESPA1, TFAP2C, TGFA, TGFB3, TGFBR3, TGM1, THBS2, THEMIS, THNSL2, THRSP, THSD7B, THY1, TIAM1, TIGIT, TIMP3, TIMP4, TLCD4, TLL1, TLR10, TLR7, TM4SF18, TM4SF19, TM7SF2, TMC7, TMEM100, TMEM119, TMEM130, TMEM132A, TMEM132C, TMEM132E, TMEM156, TMEM158, TMEM163, TMEM178A, TMEM178B, TMEM200A, TMEM215, TMEM217, TMEM255A, TMEM26, TMEM38A, TMEM51, TMEM52B, TMEM88, TMEM92, TMOD1, TMT1A, TMT1B, TNC, TNF, TNFAIP3, TNFAIP6, TNFRSF10C, TNFRSF11B, TNFRSF12A, TNFRSF18, TNFRSF19, TNFRSF4, TNFRSF8, TNFSF11, TNFSF13B, TNFSF14, TNFSF18, TNFSF4, TNFSF9, TNIK, TNIP3, TNMD, TNN, TNNT2, TNR, TOX, TPD52, TPM2, TPPP, TPRG1, TRAF3IP3, TRARG1, TRAT1, TRDN, TREM1, TREML2, TRHDE, TRIM36, TRIM61, TRIM63, TRIM73, TRIM74, TRPA1, TRPC4, TRPC6, TSC22D3, TSGA10IP, TSHZ2, TSPAN11, TSPAN15, TSPAN2, TSPAN8, TTYH1, TUBAL3, TUBB1, TUBB4A, TXLNB, TXNIP, TXNRD1, TYMP, TYRP1, U2AF1L4, UBASH3A, UGT8, UHRF1, ULBP1, UNC13A, UNC5B, USHBP1, USP44, UST, VASH2, VASP, VCAM1, VDR, VEGFA, VEGFD, VEPH1, VIPR1, VIT, VMO1, VSIG4, VSNL1, VWA5B2, VXN, WASF3, WBP2NL, WDR17, WDR86, WFDC1, WIF1, WNK3, WNT10B, WNT16, WNT5A, WNT9B, WSCD1, WSCD2, WTIP, XCL1, XCR1, ZAP70, ZBTB16, ZBTB20, ZBTB8A, ZC2HC1C, ZCCHC12, ZDHHC11, ZDHHC11B, ZFAND5, ZFP69B, ZMAT1, ZMYND15, ZNF395, ZNF469, ZNF540, ZNF703, ZSCAN4
Column: Table1.xlsx-6_GSE153555_limma差异分析-symbol

Paper: PMC11693595 (part 1 of 3)
